Paper: PMC8905507
Source: Rummagene, which extracts columns of genes from supplementary tables. Genes are given as human symbols even where the study used another organism, and not in the table's order.

Column: Table_1.xlsx-Table_S1-Table_S1
Caption: website (http://www.gsea-msigdb.org/gsea/msigdb/). Finally, a total of 382 MRGs were utilized in this study ( **Supplementary Table 1**)  Click here for additional data file
Genes (358): ACAA1, ADAMTS1, ADAMTS6, ADD3, ADGRB2, AEBP1, AKR1C3, ALDH2, ANK3, ANOS1, ANP32A, ANXA6, AP3M2, APOL3, APRT, AREL1, ARHGAP45, ARID5A, ATP10A, ATP8B2, AUTS2, BACC1, BAG3, BATF3, BCL11B, BIN1, BMS1, BTG1, BTN3A3, C11orf21, CALHM5, CAPN2, CAPSL, CBLB, CBX5, CCDC144A, CCDC83, CCNJ, CCR7, CD1D, CD200R1, CD27, CD300A, CD48, CD55, CD79B, CDC25A, CDK6, CDSN, CENPV, CEP97, CEPT1, CERS2, CFAP74, CFP, CHD9, CHRNA3, CHRNA4, CHSY1, CIB1, CMC2, CNIH4, CNOT11, COL1A2, COL6A3, COL7A1, CORIN, COTL1, COX7C, CTSL, CTSZ, CTTN, CUBN, CYP2F1, DBN1, DDX3Y, DDX5, DEF8, DEPDC7, DLAT, DNAI3, DNAJC9, DOCK9, DPH5, DST, E4F1, ECT2, EEF1G, EEF2, EIF1AY, EIF3F, EIF3K, EIF4E2, ELAVL4, ELMO1, EPB41, EPB41L2, EPM2AIP1, EPSTI1, ERAP2, ERMAP, ESYT1, ETV5, EVC2, FBLL1, FBLN7, FBXO34, FCGR2C, FLNA, FOXO1, FOXP1, FUCA1, FXN, FYB1, FZD1, GALNT2, GALNT7, GARIN3, GAS7, GBP4, GGA1, GGT1, GIMAP2, GIMAP8, GJC1, GLI4, GLIPR1L1, GMPPA, GNA15, GNAQ, GNL3, GOT1L1, GPA33, GPR155, GPR4, GPRIN1, GXYLT2, GYPC, H2BW2, H3-3B, HCFC2, HEBP1, HHIP, HLA-B, HLA-G, HMGB3, HNRNPA2B1, HNRNPK, HOXA10, HOXA7, HOXA9, HPSE2, HTR2A, IFIH1, IFT81, IKZF4, IL12RB1, IL27RA, IL4, IL4R, IMPACT, INHBC, INPP4B, INPP5B, ITIH3, ITPRID2, KDM5D, KDM7A, KIAA0513, KIAA1217, KIF20B, KIF23, KIR2DL4, KISS1R, KMT2A, KRTAP5-2, LAMP3, LAPTM4A, LDLRAD3, LDLRAP1, LFNG, LILRA5, LIPA, LITAF, LMO2, LPIN1, LPIN2, LRIG1, LRRC8C, LRRC8D, LRRN1, LRRN3, LRRN4, LTA, LYST, MAF, MARCKSL1, MBD6, MDM4, MELTF, MFNG, MGAT1, MLLT3, MPP7, MPZL3, MSI2, NEIL3, NEK2, NELL2, NFKBIA, NKIRAS1, NMRK1, NOG, NOP53, NPAS2, OPRPN, OR2F1, OSBPL5, P4HA1, PABPC1, PAG1, PALLD, PANK4, PARP11, PCGF5, PCMT1, PDE10A, PDE4B, PDZD9, PELI2, PFDN5, PGAP1, PHACTR1, PHLPP1, PKN2, PLAC8, PLCH1, PLEKHA2, PLEKHO1, PNP, POLR3E, POMP, POU3F4, PPEF1, PPM1D, PRORP, PSME2, PTGDR2, PTGS1, PUS1, PYHIN1, QSER1, R3HDM2, RAPGEFL1, RASA3, RASSF2, RGMA, RGS1, RGS16, RGS19, RIMS4, RLN1, RNF213, RNFT2, RPL12, RPL13, RPL13A, RPL17, RPL29, RPL30, RPL31, RPL32, RPL6, RPL7A, RPL9, RPLP1, RPLP2, RPS10, RPS15A, RPS18, RPS19, RPS4Y1, RPS6KA3, RSAD2, RTN4, RUBCNL, RUFY2, S100A6, S100B, S1PR1, SAMHD1, SEC14L4, SEM1, SEMA3A, SEMA4C, SFMBT2, SH2D1A, SIGLEC9, SIRAL2, SLA2, SLC22A7, SLC44A5, SLC7A11, SLC7A3, SMIM20, SMPD3, SMURF2, SORT1, SOX4, SP4, SPATA13, SPCS2, SPIN3, SPON1, SPRED2, SQOR, STIM2, STS, SUSD3, SYCE1, TCF7, TES, TFF3, TFPI, TIMM23B, TLK1, TMEM128, TNFRSF21, TOMM5, TPP2, TRDMT1, TRIM69, TRMT10C, TSPAN11, TSPAN14, TSPYL4, TUBA4A, TXK, UBALD2, UBASH3B, UBE2J1, UPP1, USP9Y, WFDC3, XCL1, YTHDC2, YWHAQ, ZBTB12, ZBTB44, ZFAND6, ZNF16, ZNF169, ZNF229, ZNF257, ZNF302, ZNF736, ZNF883, ZNFX1
